Paper: PMC12620367
Source: Rummagene, which extracts columns of genes from supplementary tables. Genes are given as human symbols even where the study used another organism, and not in the table's order.

Column: fnagi-17-1678115.nxml-TABLE_1-Genes
Genes (8): CDH23, EYA4, GRHL2, GRM7, GSTM1, KCNQ4, MYO6, NAT2

Column: Table_1.docx-3-Genes
Genes (25): BAK1, BCL2, CDH23, CLIC5, COCH, COL5A1, COL9A3, ESRRG, EYA4, FXYD5, GIPC3, GRHL2, GRM7, GSTM1, ILDR1, ISG20, KCNQ4, MYH14, MYO6, NAT2, P2RX2, SLC26A5, SPTBN1, TJP2, TRIOBP

Column: Data_Sheet_1.xlsx-Sheet1-Target_Gene_Genetic_Factor
Genes (254): ACSS2, ADORA2B, AIFM1, AKT1, ALDH18A1, ALKBH5, ALOX5AP, AQP4, AR, ATF3, ATG12, ATG13, ATG5, ATG7, ATOH1, ATOH7, ATOH8, ATP5F1B, BAK1, BAX, BCL11B, BCL2, BCL2L1, BDNF, BECN1, BMAL1, BMI1, BUB1B, C1QA, C1QB, C1QC, CA1, CA2, CACNA1H, CACNA1I, CALB2, CAPN2, CARD9, CASP1, CASP4, CAT, CBLN1, CBS, CBX3, CCL5, CCN2, CDH23, CDK5RAP1, CDKN1A, CDKN2A, CHEK2, CHI3L1, CHRNB2, CISD2, CKM, CLEC4E, CLEC7A, COCH, COL1A2, COL3A1, COL4A1, COL4A2, COL4A3, COL4A4, COL4A5, COX6C, CTNNB1, CXCL13, CYBA, CYBB, CYCS, CYGB, DUSP1, DUSP9, DYSF, EGR1, ELAVL1, ENO1, ENO2, ENPP2, EPS8L2, ERBB4, ESPN, ESR1, ESR2, FBXO2, FGF1, FGF20, FOS, FOXG1, FOXO3, FSCN2, FTO, GDF15, GDF6, GGT1, GHR, GIPC3, GLRA1, GLRA2, GLRA3, GLRB, GPX1, GPX3, GPX4, GRIA1, GRIN1, GRIP1, GSR, GSTK1, H2AX, HCFC1, HDAC10, HIF1A, HMGN3, HSF1, HSP90AA1, HTR2B, IDH1, IDH2, IDH3A, IFIT1, IGF1, IL10, IL10RA, IL18R1, IL18RAP, IL1B, IL4, IL6, IL7R, IREB2, IRF3, ISL1, ITGA6, JUND, KCNA1, KCNA2, KCNC1, KCNJ10, KCNJ16, KCNQ1, KCNQ4, KL, KLHL18, LAMB2, LAMC1, LDHB, LPAR1, LTF, MAB21L2, MAPK1, MAPK14, MAPRE2, MCAT, MCL1, MCM6, METTL3, MIF, MLKL, MT-ND4, MTOR, MUL1, MYO7A, NCF1, NDUFB11, NEFH, NEUROD1, NFKB1, NLRP3, NLRX1, NQO1, NRG1, NRTN, ONECUT2, ONECUT3, OPA1, OTOL1, OTOS, PARP1, PDCD5, PDHB, PGK1, PIK3R1, PINK1, PLS1, POLG, PPARGC1B, PPEF1, PRL, PSMD11, PSPN, PTEN, PTPN11, REST, RET, RGS1, RIPK1, RIPK3, RXRA, S1PR2, SCD, SEMA3A, SESN2, SIRT1, SIRT2, SIRT3, SIRT4, SIRT5, SIRT6, SIRT7, SIX3, SIX6, SLC12A2, SLC1A3, SLC25A23, SLC2A1, SLC39A4, SLC44A2, SLC5A7, SNAI2, SNCG, SOD1, STING1, TFAM, TFEB, TFF3, TFRC, TGFB1, THAP11, THBS4, THOC1, THRB, TLR4, TLR9, TMC1, TNFRSF12A, TNFSF13B, TNNT2, TP53, TPI1, TSC1, TUBB2A, TXNIP, UBE2B, UCHL1, UCP2, UQCRFS1, VDR, WTAP, XIAP, YAP1, YTHDC1, YWHAG
